Source: Rummagene, which extracts columns of genes from supplementary tables. Genes are given as human symbols even where the study used another organism, and not in the table's order.

Genes (16): MYORG, CLSPN, ZNF598, GPD1, GSS, SPATA20, ATF6, MTHFD2, OPN4, CYP3A4, OPA3, UNC80, CYP3A5, EIF2AK3, SLC39A9, OVCH1
Column: pone.0004216.s002.xls-By_Expression-Human
Caption: probe-sets (5511 non-redundant probe-sets) with significant variation in transcript abundance (FDR<0.001; Table 1 and **Table S2**)  ANOVA of differences in transcript abundance in MYOC expressing F1 transgenic flies in the presence or absence of the gmr-GAL4 driver.(15.90 MB XLS)  Click here for additional data file

Paper: PMC2615221
